Paper: PMC9305859
Source: Rummagene, which extracts columns of genes from supplementary tables. Genes are given as human symbols even where the study used another organism, and not in the table's order.

Column: fonc-12-904813.nxml--Gene
Caption: We identified 28 pathogenic, 10 likely pathogenic, and 12 VUS variants (**Table 2**)  List of variants classified as pathogenic, likely pathogenic, and VUSBRCA1BRCA2PALB2TP53RAD51D
Genes (5): BRCA1, BRCA2, PALB2, RAD51D, TP53
